Gene lists read by software from the paper's tables and supplementary files (Rummagene). Names were converted to human gene symbols, whatever the organism studied; row order is not kept.

Genes (70): NPR3, DDX3Y, IFITM3, LIMS1, CALCRL, TYROBP, EREG, H3-3B, CDK6, CST3, HPGD, NFKBIA, NICOL1, PRTN3, S100A10, HACD1, SPINK2, HLA-E, TCF4, JUNB, RPS4Y1, BAALC, CXCR4, S100A9, PCDH9, CCL4L2, ELANE, MT-ND6, APOC2, EGR1, TSPO, CAST, CTSG, MPO, SMYD3, POU4F1, DUSP2, RGS1, HLA-DRB5, ID1, S100A4, TIMP1, RNASE2, PHLDA1, CLEC11A, ISG15, CRIP1, H4C3, CFD, PPP1CB, TFPI, CLEC2B, ABLIM1, CCL3L1, CYTIP, ZFP36, CSTA, TRH, LYZ, PDE4B, ZEB2, AZU1, IER2, TNFAIP3, IGFBP7, MT-ND2, SRGN, H1-2, MT-ATP6, VCL
Column: JCMM-28-e70306-s001.docx-1-Supplementary_Table_S2_The_genes_within_LSCs_with_differential_expression_between_CR_and_non-CR_patients

Paper: PMC11669111
